Source: Rummagene, which extracts columns of genes from supplementary tables. Genes are given as human symbols even where the study used another organism, and not in the table's order.

Genes (11): CD14, CD19, CD34, CD4, CD5, CD7, CD8A, CD99, ITGAX, NCAM1, PTPRC
Column: 13045_2021_1178_MOESM6_ESM.docx-0-Target
Caption: and PDXs of T-ALL. a Schematic outline of the mouse model experiment. NCG mice (n=5/**6**)  Additional file 6. Methods and Materials

Paper: PMC8502293
